Paper: PMC9158143
Gene lists read by software from the paper's tables and supplementary files (Rummagene). Names were converted to human gene symbols, whatever the organism studied; row order is not kept.

Column: 12957_2022_2636_MOESM10_ESM.docx-0-Gene_name
Caption: of fresh breast cancer and healthy breast tissues were isolated using Trizol solution (Solarbio; R**1**)  Additional file 10: Table S1. The sequence of primers
Genes (9): GAPDH, SACK1A, SACK1B, SACK1C, SACK1D, SACK1E, SACK1F, SACK1G, SACK1H
